Source: Rummagene, which extracts columns of genes from supplementary tables. Genes are given as human symbols even where the study used another organism, and not in the table's order.

Genes (788): ALDH1A1 ORMDL1 OTUD6B GADD45A ACP1 ATP1B3 PAK1IP1 OPN3 MTHFD1L COX6C B4GALT1 CHMP1A CITED4 PACC1 RPL22 ERICH1 RPS2 NTMT1 UTP3 ERRFI1 TTC27 PDCD6 RPL26L1 MED22 MTX2 RARS1 TOP1 ASAH1 MRPL36 CHD7 EMC8 GUCA1A LLPH RNF181 GLO1 RAB14 METTL26 BASP1 TM9SF3 SCAPER ACAA1 ARCN1 CPEB4 RBM34 PDCD2 ZCCHC8 ABCD3 KIFC1 SGTA TMED2 RBMXL1 ARHGDIA ACTR3 DPH3 SLC7A2 ATP11B PPIF PSMA5 HMGN2 POLR2F CMTM6 CCAR1 BCL2L12 GPATCH4 TUSC2 CERS5 PLEKHB2 OXT HSPD1 MMADHC CDK7 SQLE CHMP4B CEBPD GRHPR CSTB PAPOLA MMAB PRPF31 NQO1 SPCS2 PTS TMEM70 MYL12B H2AZ2 ECI1 SYF2 TSLIG3B PARK7 ARL6IP1 PPP2R3C ACER3 CCT5 ANP32B PCLAF MIS12 DIS3 SLC7A8 RPL38 CDV3 RAB31 PRSS8 TOPORS USE1 WDR18 KIF14 RPL13 CDC42SE1 NDUFAF2 TMEM186 SNX5 PKP3 HAVCR1 NAPG CBLB CCDC34 EEF1E1 LY6E POMP EIF2A CDCA5 KRT8 DBI TLE5 WDR46 LYRM4 GTF2A2 USP15 NDUFB4 THRAP3 YBEY MAP3K8 UQCRFS1 SAPCD2 UBE2C SENP2 REEP5 PPM1G HMGCS1 MED18 NAPA TPP2 ZNF326 EXOSC4 ARPC2 SUB1 CHURC1 PSMB7 ELOA RNF10 PSMC2 RBM47 VTA1 NT5C PCYT1A CCNB2 ATP5MG CD164 NAA20 ELAVL1 ATF1 EFNA1 FASN PSMD14 RABL3 DIABLO TRIR GRB2 AAMP PPP1CB CAMLG RBMS1 GTSF1 SVBP HEXIM1 LRP2 OS9 MRPS12 OST4 GFUS TMEM138 SELENOI GMPS ADAMTS1 H2AC8 SLC28A3 GTF3C6 ELOVL1 SLC35G1 POM121C LRRFIP1 AAK1 SKA2 PAXX RSPO3 MIIP TMBIM6 CLDN7 SMAGP ATP5MF ADAM9 SLC25A33 RPL36AL BCAS2 SRP72 LMNA HDLBP CMPK1 MCUR1 STUB1 HEMK2 PIK3C3 SLC7A7 GET4 SERPINB1 NCBP1 HIC2 FERRY3 ECHS1 NAXE SCAMP3 PET100 UTP6 FABP5 CCT2 HJURP DAXX SOAT1 STK17B PEX16 MYC DSG2 GPX4 CDK6 GINS4 PRDX2 MAP1LC3B PPIH PYCR2 LBR MAK16 GSPT1 H2AJ SLC1A5 STK17A YAP1 TOMM22 ZNHIT2 TOP2B RRAGA DPH2 AURKA PES1 SHMT2 CHCHD10 TUT7 FDPS NME1 CA2 SLC39A9 HMMR TOX4 EEF1D MRPS9 NDUFB2 SRM XRCC4 ID2 ANAPC15 CLTA ZNF211 TIGAR FABP3 HMGB2 PPFIBP2 PIGP CALD1 TARS1 EIF3H STK3 ST3GAL1 ARPC5L MCM6 SNX16 TOMM5 NUP155 TACC1 S100A11 ZNG1B ATP5MC3 PHF23 MPZL1 KIF5B LDHB CENPQ TMSB10 RAB5IF PSMA7 MED13L COX16 GM2A PPIL1 GAPDH NID1 LYRM1 SETD7 PTP4A2 SF3B5 CYC1 PPP1R2 NPC1 UTP11 BCR KIFAP3 DNMT1 SNU13 GPATCH2 SBNO1 SINHCAF UTP20 VCP CCNB1 DSP SYCP3 CWC15 ARHGAP18 LGALS3 CCDC150 ETFA DSC2 PLAA PTTG1 MPV17L2 ST13 BZW1 SSBP1 DPPA3 SNAPIN ATP5PF PGF NABP1 CYCS PLIN2 MBD4 TRAPPC1 SLK SRPRA ASNSD1 EMP2 UQCRC2 GSK3B MRPS15 CDC37L1 WDR45B IFRD1 HEXB NSA2 SZRD1 DNTTIP2 TIPARP NUCLEOLIN RAB2A IFNGR1 SLC61A1 DLC1 MRPL28 PLRG1 HNRNPH3 MRGPRX1 TFAP2A UBE2V2 ADAM17 PBRM1 C1orf174 RWDD1 FOLR1 CEP290 TINCR ZNF114 BUD23 TNFAIP1 CYP11A1 UBE2D1 NDUFS4 NOC2L ARPC3 RAD23B PPP1R15A SELENOT SPCS1 FBXO32 GPI S100A14 ISOC1 ZNF410 NENF OSER1 HNRNPR RSU1 TINAGL1 DAB2 ACAT2 ALAS1 ACKR3 UCHL3 NGRN PGP MRPS25 ZFP64 TDG NDUFA13 PROSER1 COPB2 RNF20 PRR5 TIMM44 RASSF7 BTBD10 VPS4B WSB1 NDUFA5 MAZ CORO2A PNO1 PA2G4 ASS1 ABCF1 CEBPA S100A16 AP2A1 HACD3 SLTM TOP1MT KPNB1 ANXA5 CACYBP RAB11B KRT19 TMED3 HSBP1 ANXA2 IMPDH2 PSMD13 ARV1 EIF3G PRKAR2A LUC7L2 TOE1 NAA38 MESD C5orf24 LYPLA2 LAD1 DDB1 FBXO4 S100A6 ODAM HMGCR RHOG CHCHD1 AP5B1 DDX24 GLRX5 CCDC93 GOLPH3 EIF4H NOLC1 ATP6V0D1 SLC2A3 HDGF GDI2 BTG3 NDUFB3 CTSL BLM CISD3 STX12 ZNF593 KARS1 UBE2J1 VPS28 TRIM33 STRAP BZW2 UBL5 THAP5 HECA NDUFB7 C5orf15 GNB2 FBXL6 RNMT BLMH SEC61B SLC7A5 PTDSS1 TAGLN2 TES KIAA1143 TOR1AIP1 CHMP1B CALM3 TMEM54 TBX3 SKA1 EIF4A3 PSMD7 PPID CLN5 KCTD9 FLOT2 RNH1 PLPP2 MRPL24 SMARCB1 TMEM165 NR2F2 ADM GREM2 GAR1 STARD10 TMF1 PSAP PTRHD1 TTC14 PLEKHF1 CDC20 FUOM TMEM209 CLTB CFL2 BUB1 AHNAK PRDX5 HIF1A RELA BRIX1 OGA DDX6 LDHA LRRC58 ESRRG MLST8 TUBA1C INTS10 UQCC1 S100A10 PSMC5 EIF3F FAM32A UBE2L3 KRT18 DR1 DDX18 PSMC1 SREBF1 METTL14 SERTAD2 C9orf78 ANLN CTNNA1 HIGD1A TNIP2 PTRH2 SLC25A1 CENPE CCS SLC25A3 PDCD10 DNAJB9 TACSTD2 RIOK1 HSPB8 UFC1 GPS1 GPBP1 CYRIB DRG1 GATA2 SLC30A9 ATP5MK SACK1D SPG21 ID3 APOA2 KRR1 NHERF1 MAPK14 MTHFD2 ALDOA TXNRD1 ZNF677 VAPA PPP1R15B TMEM33 AP2S1 NR2F6 CUL3 ATPAF2 PGM3 CEBPG UQCRC1 OXR1 NOP2 USP3 RHOC SDHB SERF2 DDX46 NCOA4 MAGOHB UQCRQ RTKN2 ITSN1 ATP5F1B HNRNPM GLTP ARL5A IGF2BP3 TFRC MYL11 CLPTM1L EMC3 GNPTG MED8 BYSL MRPL45 ZFPL1 ELOVL6 VPS35 WDR3 SNRPD1 RAB8A NDUFAF4 SLC5A6 TRMT10C C4orf46 RAB5C PPCDC ARHGAP10 RPL8 BTBD1 COA6 POLR2J GLE1 YARS1 CHORDC1 ME2 ERP29 EIF3I LIG4 PRKAG1 TDRP MDH2 DIP2B ANP32E SMIM15 CEBPB MRPL4 RPE C11orf58 UTP23 SMAD5 LSM12 FBL SGPL1 BAZ1A MRTO4 CDIN1 SAMD8 EIF2AK4 JUP CYB5B SLBP GSE1 AQP3 SNRPA1 H1-4 DAD1 PSMA4 RRAGC ARF5 NUP50 TPR COX5A GATA3 GJA1 SRPK1 MRPL51 ATP1B1 MPLKIP HTATIP2 TEAD1 ENY2 CLDN4 PFDN6 SFT2D1 RFPL4B ATP5F1C FIP1L1 RAPGEF2 KRT7 CCKBR FCF1 MSX2 MGAT1 TPX2 BOP1 RRM2 SDHAF2 DIPK1B EIF5A TUBB4B CSTF3 YTHDF2 MACROH2A1 UPF2 SMPDL3A ARF4 SMC2 S100P SEC11A ATP6V0B VDAC1 CD59 MTMR14 NDUFS3 TXN RPL35A CYB5D1 KCNK1 PSMB3 SSR2 MARCKS TMEM62 MYDGF TUBA1B PSMD6 LYN AFF4 MACO1 ANO6 ZRANB2 APOA1 GNA12 SIRT6 RALY ZNF430 RIOK3 PID1 PELO NANS LYSMD3 ADSL BOD1 EZH2 IMPDH1 PSMC4 MIX23 RUMY1 RHOT2 ILF2 TRMT10A CD55 PSMD4 EIF4G2 PVR RPS15 ABCG2 DCTPP1 RRS1 YRDC MON1B SF3B1 EBNA1BP2 MCFD2 MRPL33 MPC1 USP53 RNF187 MKI67 MIEN1 ODC1 HSPH1 TOMM40 HSPA4 PITX1 URI1
Column: supp_gr.276665.122_Supplemental_Table_S3.xls-T_epi_vs_C_epi_Up-up-regulated_DEG_between_control_and_glucocorticoid_treated_embryos_in_Epiblast
Caption: Supplemental Material

Genes (163): GREM2 SELENOP PGF CADM1 TTN WDR53 ZFP36L1 GTF2H2 SIKE1 STARD4 CYRIA PRSS23 SFT2D2 WLS CSF3R ANXA1 TMBIM4 CHD8 FTL CD47 PLXNA1 NID1 SSR2 IL6 CD63 KCTD3 LRPAP1 ANKRD50 MBNL2 SLC38A1 AXL DLG2 PFDN5 MMP14 SLC2A3 PMEL CNOT12 HSPB1 CGB8 FOLR1 IRS1 MET CGA ZNF486 DAG1 WDR37 MEGF8 C1orf105 LMOD3 SLC20A2 CCR7 ADAMTS1 MGA PWP2 RASGEF1B DCTN5 PRKD3 ZNF703 GATD3 TMEM41A TKT FHDC1 HYOU1 B4GALNT3 PLXDC2 GCN1 SULF2 HPS5 MAGI1 RAD17 DSC3 MUC15 ATG2A ADGRL3 APOE ESYT2 NR2F2 DHRS3 CAV1 GTF3C1 QSER1 DHRS7 MXD1 SLC19A3 PPM1N SEMA7A MAN2A1 ANXA8 POMT1 FBLN1 CSTPP1 JADE1 S1PR2 KRT23 ZNF302 CTNNB1 NFE2L1 FREM2 PHLDA2 ERVFRD-1 COPB1 BHLHE40 HSPA5 ANXA8L1 MLLT3 FOXP1 DSC2 CDK5 MME OAZ2 ATP6V1E1 ISYNA1 PLK2 NECTIN1 ADIPOR2 TBC1D2B IFITM2 TMEM14A TMEM68 MLEC NEDD4L SLC43A2 PLXNA2 TNFRSF10B CDKN1C HSPB8 LGALS9 SENP5 PTPRE AHNAK TMSB10 CUX1 NPL SLC15A2 SCD5 B3GNT5 PEAK1 HIF1A HMOX1 CA12 MED12L LGALS16 LEPROT SMTN CLN8 WIPF3 CERS4 CYP19A1 PSTPIP2 CDS1 CCBE1 IGF1R TENM3 ANKRD37 HSPA2 CTSV ITGA6 MXRA8 SLC35A1 SLC38A2 GOLGA7 FAM169A ATP7B
Column: supp_gr.276665.122_Supplemental_Table_S3.xls-T_mural_vs_C_mural_Down-Down-regulated_DEG_between_control_and_glucocorticoid_treated_embryos_in_mural
Caption: Supplemental Material

Genes (108): PABPC1 TONSL EIF5AL1 MTCH1 CXCL14 KNOP1 CBS IPO7 MRPL23 LOC102724023 SET NMI PRR14 CENPV NHERF1 ATP5MGL MITD1 DCAF15 HMGB1 RPS3A LMOD2 MSH3 PSMC1 THAP7 MZT2A PA2G4 NKD2 H1-10 CDX2 HNRNPA1 H1-2 TRIR TUBGCP6 ISOC2 IL32 EIF3F KCNJ3 MBOAT1 H2AC11 KHDRBS3 NDUFC1 ASS1 RPS2 CHCHD10 SNAPIN NFYB PLEK2 FASTKD4 RRS1 PSMA7 MPHOSPH8 IMPDH2 NT5DC2 KYAT1 CDK20 SMN2 OXLD1 RPS7 EIF5A REEP6 ALPP CLIC3 MCUB SPAG5 CCDC137 RPL32 MLST8 GAL HNRNPD RPL26 RPL8 TWF2 NEK2 KIAA0825 LARP7 H2AZ2 MZT2B TAX1BP3 QTRT1 NSUN4 UCHL1 IRX2 TXNRD2 TRMT6 PABPC4 S100A9 RAD23A SMC4 LENG1 DPPA3 COX7B2 DCTPP1 PPP1R14A NOL7 BRAF ZNF688 SH3GLB2 RPL23 ALYREF RFC1 HES6 PITX1 SH3BP2 FABP3 C8orf82 RPL9 FXYD4 LOC102724159
Column: supp_gr.276665.122_Supplemental_Table_S3.xls-T_mural_vs_C_mural_Up-Up-regulated_DEG_between_control_and_glucocorticoid_treated_embryos_in_mural
Caption: Supplemental Material

Genes (127): CDKN1C RPS27L NAA40 PLIN2 TUSC1 MYCT1 NMI COA4 TRIOBP PCNA MBNL2 HADH PROM2 MYCN RPL13A IFITM2 CARHSP1 SH3BGRL2 IMPA2 NOP10 PSMC2 PKIA DIP2C RHOBTB1 EXOSC6 CYP11A1 TPT1 EPS8L1 KRT23 NCBP2AS2 ERVMER34-1 CTSV PRMT6 RXYLT1 SOCS6 TSPOAP1 BHLHE40 TRIB1 SELENOH TLR9 CDKN1A RBX1 CDC23 LGALS16 PNP CHPT1 TIMCC PALM3 NRP1 RPS19 PHLDA2 COTL1 C2orf72 MFSD12 NT5C3B APOC3 SLC49A4 H2AJ DDT BORCS8 PFN2 MYO7A CDK7 SPATA18 CASTOR1 TSEN34 ANXA1 TFEB ZNF358 CTBP1 PRKAR1B GABARAP ADAM18 ACTC1 CRIPT TBCCD1 CMTM4 SRF BAG2 CGB7 NECTIN3 ELFN2 C1orf122 STMN1 PDCD2L ZCCHC24 NME4 NEURL1 TIMP2 COMMD6 MRPL53 RHEB PHC2 LSM7 CGA PSMA3 CENPB KIF21A PTS VSIR DPY30 P2RY2 PPM1B FRAT2 CDX2 ATF7IP2 CYB5A RPL36AL BMP7 ADI1 BIK SPATC1L TREML2 PEG10 MVP SERP1 CCNDBP1 TRIAP1 PEA15 CIPC CDK2AP1 RPL27A HOPX CHMP1B BET1 H1-10 COX14
Column: supp_gr.276665.122_Supplemental_Table_S3.xls-T_pe_vs_C_pe_Down-Down-regulated_DEG_between_control_and_glucocorticoid_treated_embryos_in_PE
Caption: Supplemental Material

Genes (258): ACO2 KLHL18 FOXO1 NFATC3 ATRIP OXT TWF2 OGDH AKAP12 GPT2 DNASE2 ACO1 DHCR24 SLC25A39 PPM1G CLASP1 SLC38A12 ZNF562 RAB8A THRAP3 ZNF557 TUBB SEC61A1 WDR45B TRAP1 NUP98 G3BP2 ZNF141 ZGRF1 PLPBP ATXN2L IQGAP1 KLF4 USP33 DAG1 IGSF3 SRSF1 PFAS SLC33A1 ELL DDHD1 RAF1 ACTN4 HIF1A WASHC5 HACD1 TYW1 FASN MAK16 UBE2S SLC7A5 PRMT3 LSR EARS2 EYA3 CS MYH10 DDX1 NAA16 POU5F1 TBX3 RAB3D LRRC40 CHD1L XAB2 STAT3 TAGLN2 USP22 GPRC5B CARS1 MRPS2 PTTG1IP PPP2R1A TULP4 IP6K1 DOK3 MPV17L2 TMEM43 STX1A ALG1 MSH6 YTHDF3 KCNV2 MRPL4 PTGFRN GALNT6 PLOD1 THUMPD1 U2AF2 TNFRSF1A PRPF4 SRRT ZFC3H1 RNF40 SLC25A44 DDX10 TRIM35 NCAPD2 CC2D1A EPRS1 SBNO1 MLST8 LETMD1 SCAP KPNA6 SMARCB1 CLPTM1 SLC23A2 GLB1 FUS SORBS1 BTN2A1 PNPT1 ARHGDIA PCSK7 FBXO3 DDX39A LCLAT1 MTFR1L ZNF638 TSKU EIF4G1 IARS2 RSBN1 PYCR1 AP2B1 DHX9 PTBP1 SRSF4 MAPKAP1 EXOC1 ATF2 APBA3 SAFB2 GNAI2 LIG3 BUD13 C1orf174 DYNC1LI1 FOXH1 GAREM1 CCDC66 SSH2 PRRC1 BMP4 MED1 SEMA6D ST3GAL1 CTSB CXXC1 ATP5F1D LARS1 PEPD PRPF31 KCNK5 TMEM120A IL6ST NAPA NCLN PRIM1 TBC1D12 ACLY DHCR7 HECTD3 EMC1 ABCC10 LCOR MYSM1 TYW1B UBTD2 ZNF200 MSH2 AKAP1 MIGA1 MLH1 P4HB ATP6V0A1 PHRF1 SMARCA4 PLCG2 CHKA RMDN3 NOB1 IARS1 NOL6 PVR CTSA MLXIP SMC2 PSAP GBA2 SALL4 SND1 KAT5 LARS2 OSGEP IDH3A GYPC SOCS3 SHMT2 NFXL1 SLC25A16 CAPN1 SLX9 ACKR3 PKM ZBTB43 ZNF571 ZNF160 SPEN PIAS4 SPTLC2 GAK RIOK3 QTMAN FLVCR1 ACTG1 HMBOX1 CHMP1A REST MYBBP1A IGHMBP2 MAP4K5 HADHA ENTPD7 NDUFB9 ICMT PHETA1 YPEL2 ALPL IL6R MAD1L1 PDCD11 SERPINH1 ATG7 MAP7 TRPC7 TTF2 TAF6L SDC4 NDUFV1 CCAR2 ZNF208 HLTF TUBB4A HK2 PPIC SHMT1 NAA60 TSR1 DEPTOR PRAMEF19 ZCCHC7 ZNF749 APEH BPIFA2 MYBL2 SOAT1
Column: supp_gr.276665.122_Supplemental_Table_S3.xls-T_pe_vs_C_pe_Up-Up-regulated_DEG_between_control_and_glucocorticoid_treated_embryos_in_PE
Caption: Supplemental Material

Genes (54): FBLN1 IFITM2 CELF2 LMAN2 GJA5 CTSV PWP2 JOSD1 SERINC5 ATP6V1E1 EXOC7 OAZ1 SELENOM ACKR2 MVK DAG1 ISYNA1 TMEM243 TENM3 LIPG TSPAN9 ADGRL3 MME GATD3 SSR2 TMEM41A LAP3 RXRA VPS37B FOSL1 IRS1 MGAT4A EPPK1 SLC7A2 WLS EIF3G KCNQ4 HDHD3 PDIA6 NCLN SULF2 TMSB10 SLC20A2 TMBIM6 DOCK8 IFNGR1 CAV1 CDS1 HSPA8 RNF103-CHMP3 ZBTB10 ETNK1 SQSTM1 TMEM43
Column: supp_gr.276665.122_Supplemental_Table_S3.xls-T_polar_vs_C_polar_Down-Down-regulated_DEG_between_control_and_glucocorticoid_treated_embryos_in_polar
Caption: Supplemental Material

Genes (102): INO80B ARHGAP19 BATF COX7B2 RNF125 CBX3 ZNF296 PMS1 KNOP1 MPHOSPH8 ADA HMGB2 SLPI DPPA4 WNT11 ID1 ENDOG CCZ1B RPS2 MACROH2A1 SSX2IP NDUFC1 EPB41L1 DPP4 LLPH RPL9 SLC29A2 BASP1 STAG3 EPSTI1 EIF5AL1 PDSS1 PARP16 LOC102724023 PSIP1 LPGAT1 PACC1 CHCHD10 PPDPF ZC3HAV1 DPF2 DUSP6 MYORG ABHD12B FXYD4 TRIR RPS28 GALNT10 PPP2R3C GNPNAT1 H1-10 GAL CDR2 FOXR1 TMEM160 UBE2M ZNF544 PODXL GATA6 TENT4B SCRIB NEK2 CDKN3 PACRGL NOP58 NENF INSR BRD9 ZCCHC2 DHRS11 SLX9 SAPCD2 SMN2 PABPC1 ATAT1 LY6G6C CARMIL1 PAM16 SMAD4 DCK ASS1 USP43 DDX18 PITPNC1 LARP7 DBR1 GPALPP1 MMACHC ZNF362 HPF1 KHDC1L RNF138 EML2 RNF39 MET PNN FABP3 PIK3CA B3GNT7 EFHD1 WNT7A HES1
Column: supp_gr.276665.122_Supplemental_Table_S3.xls-T_polar_vs_C_polar_Up-Up-regulated_DEG_between_control_and_glucocorticoid_treated_embryos_in_polar
Caption: Supplemental Material

Genes (2274): DHX9 TIPARP GSE1 PA2G4 ENTPD4 HSPA4 ADAM9 CNOT12 RBM4 REST ELOVL1 APOC3 NGRN REG1A NCAPD2 PMS1 TBCD SETD7 NAT10 DNAAF9 MPHOSPH8 KPNA6 PRPF31 KCNH4 CCKBR NEK2 FDPS H1-10 GOLGA7 UBE2V2 RPS7 KRT18 PDE2A C4orf50 LIPG PSMA3 SENP5 LIN28A SELENOM NCAM1 CPSF1 SIDT1 PDCD2 GREB1 PSMC2 ZNF671 CAMSAP1 RRM2 SCAP RAB14 SYCP3 SEMA7A ATP6V0B GLIS1 LILRA4 CENPV PMM1 SSR2 TMEM165 BICC1 RPL9 NFAM1 LARP7 ZCCHC2 RYR2 RADIL CKMT1B COX16 APC2 LDHB NOD1 CLASP1 MOB1A PPP1R2 LOXL2 DYNC1LI1 GAS7 ITGA2 TULP4 NDUFS3 TREML2 TTF2 SYN3 ANKMY1 TXNRD1 OBSCN CHCHD10 COX5A ZFC3H1 CHL1 ARF4 RPE CFL2 RGS11 MTMR14 PPP1CB MXD1 RHEB LEPROT CCT5 RMDN3 RUBCNL PSMD13 HELQ ADAMTS13 GTSF1 SVOP ELAVL1 INSR ZNF669 BTG3 CAMKV CTNNB1 EPHA1 NKD2 PRKN ATP5MK CYP3A5 PGP STX12 YTHDF2 NPTXR CCDC197 TRPM3 SIRT6 UROC1 MATK SLC19A3 PTGIS DCTN5 EXOC3L4 DCHS1 PLRG1 SEC61A1 PIK3R4 ZFP64 BPIFC C11orf58 ZNF445 NEMP1 LAMA5 STARD10 PAPOLA REEP6 NME1 FBLN1 HIP1R DCAF1 PLOD1 MUC5AC TRMT10A SETD5 MSH6 MPC1 UCHL1 CRIPT DPY30 MS4A7 ERVFRD-1 NOLC1 FGFR3 NDUFB9 WDR53 CDS1 PFN2 MED12L IP6K1 NCS1 CELF1 ADGRA1 SMCR8 ZNF263 SMAD5 CA12 EMP2 KLHL35 OTUD6B GGT5 ALAS1 KRT19 HNRNPD FBXO4 ZNF326 TMEM138 MAP1LC3B CXCL14 ATP5F1C MMAB MACROH2A1 PRPF4 PIK3C3 BET1 WDR87 UBE2C SSH2 BMP7 COPB2 RASSF7 PANK4 MYCN BRD9 MRPL23 ANO7 ARL5A GNB2 ATG7 CXXC1 AFG1L MDH2 PELO BUD23 ADAMTSL2 MKI67 RBMXL1 BYSL PKM BAG4 ORMDL1 USP33 GASK1A RPS6KA2 GTF3C1 KCNN2 GLT1D1 ATG16L2 NTMT1 CYBC1 NT5DC2 PPP1R16B NCKAP5 KIAA1614 PROM2 ASS1 ATP7B CHKA COL5A3 UCKL1 RFC1 AQP3 VDAC1 GRID1 PKIA ALG1 TAF6L NDUFB2 ALPP LOC102724023 KIF21B CPXM2 AAK1 GALNT6 MYO5C CAV1 AHNAK HMGCS1 CITED4 OXT NAXE HPF1 CRLF1 CMPK1 ARHGAP19 MYBBP1A WHRN NECAP2 POMP PTGFRN RNF39 MMP15 TRIAP1 ARHGAP18 NABP1 CDKN3 SLC35F1 ULK2 TMEM151B RFPL4B NR3C1 TMEM160 FBXL17 CC2D2A HCRTR1 NIBAN3 CNTNAP1 SMIM15 CBS CDIN1 S100A6 ADI1 LENG1 LGALS16 ABCG4 SLC20A2 FGFR1 CEBPA PNPT1 MRPL28 LRRC58 SH3BGRL2 ELFN2 GAPDH TUT7 SBK1 HHLA1 PRKD3 MAZ SMARCD1 NOTCH2 TLE2 KCNN3 ZNF749 NEUROD1 C2CD5 KLF4 ADAMTS1 PSMB3 PARP12 CYP11A1 MON1B CABP1 POLR2F LARS1 SLPI APOBEC3B RIOK3 SLC37A1 ITLN2 CYB5A TMC4 ZNF10 HPS5 TMED3 PBRM1 CYRIA CCDC82 PTPRZ1 SREBF1 PITPNM3 CCDC93 MED31 RPL22 MYO7A IRS1 TPX2 CDH24 TYW1B CRMP1 TMEM43 IFNGR2 FCF1 BUD13 LYSMD3 PCDHA9 CGA SMARCA4 VSIR SRM ZNF710 TFAP2A CLDN20 CCDC136 DDB1 DHCR24 CCDC63 VWA5B2 HMGB1 NECTIN1 SPEN CLPTM1 GLDC GLE1 PYGB UBE2M NEDD4L SERF2 HNRNPH3 SEC11A CASZ1 MAP7 TMEM132B GINS4 NDST3 S100A14 CDK7 SLC7A7 CCDC33 PRKCQ LRIG1 TLR9 TOMM5 TNIP2 CLTA SH3GLB2 NR2F2 ZNF141 SLC25A16 NDUFS4 DDX6 BAIAP3 PDSS1 BATF GGT1 PRMT8 ZFPL1 CDK6 PSMC4 SALL2 NCF2 TBX1 FRY RELA KCNV2 CADM1 CDK5 PRR19 RAB31 MAPK14 TMEM209 MYPN PPP1R14A PABPC4 PSMA5 MTCH1 PSMD14 KRT85 ENG H4C9 MPV17L2 EIF4A3 CCDC34 UTP3 GAL NDUFAF4 NEO1 FOXK1 POU5F1B ABHD12B MACO1 OST4 TGM3 HADHA SACK1D UQCRQ ISYNA1 RAB11B MLST8 CD59 SLTM NEURL2 SLC12A5 YBEY CCNB1 ASNSD1 ITGB2 TRIM35 ADGRL3 SPATA18 APBB1 CHD8 FAM186A DSP SAFB2 CIPC ZFP36L1 SHANK3 FUS SDHAF2 RNF215 SYNDIG1L MET HNRNPR BOP1 MRPL4 CPEB4 KNG1 ACTN3 AAMP TPT1 PLEKHG4 TMEM141 INPP5B KHDRBS3 FTL CSF3R PSMD7 SQLE VSTM4 TSLIG3B DDHD1 SPATA22 ADAMTSL1 PLPBP FAN1 CCS MED18 MLEC EXOC1 BTN2A1 PCDH15 RNMT SYT14 TMBIM4 GPRIN2 EPB41L1 CORO1B BRIX1 MLXIP C7 SUGP1 ASCC1 STK17B HLTF CACNA2D1 PPIH MED22 MPP2 SP7 PRRC1 MRPL53 ANXA1 TDRP CCAR1 ASIC3 RPL13A CCDC24 PITX1 RPL27A PLXNB1 SLC49A4 NFATC3 G3BP2 TPP2 CELF2 TDRD10 HSPB1 COX14 ARHGAP10 ADM UBE2S HMGCR MPG STMN1 S1PR2 TUSC1 FREM2 ATPAF2 IL32 KMT2D UQCRC1 SLC39A9 NAA60 NUP98 CACNB3 SLX4IP HS3ST4 RAVER1 KRT40 TACSTD2 AKAP1 ABCA1 RNF207 TOP2B GABRB2 CACUL1 FGD5 BUB1 MYLK4 STUB1 SUSD2 IGSF3 GATA2 TXNRD2 MYSM1 S1PR5 GPATCH4 TM9SF3 STAT3 ODC1 SMG8 KIFC1 MXRA8 TFEB KLF3 BEND5 NAA38 ALOX12 SKA1 DNAJB9 SAPCD2 STX1A THAP5 NAA20 MYLK3 SCRN1 SHMT2 SCN3B JADE1 MPLKIP RAPSN LYRM4 HES2 H1-4 AXL EFHD1 NAT16 DOCK8 ZC3H11A CHMP1B KLF12 PRKAG1 ZNF358 HSPA2 SMIM5 MT1E FHIP1A FOSL1 MCFD2 DZANK1 ARHGEF10L ACTN4 CTSL CHMP4B UPF2 SLC35A1 LBP CDC42SE1 GPX4 PLXNB2 FAM20A CBLB PSAP STRAP ZNF200 MIX23 ZNF121 H2AC8 XRCC4 ERP29 CCDC191 SLX9 CACYBP PLXDC2 CRHR1 CD47 PSMD6 MINDY2 SLC25A23 CEBPG EGR2 CEL GYPC ANKRD50 DBR1 MIEN1 SEMA4G TBX19 ILF2 ZNF578 KIFAP3 SGTA KLKB1 ABCC9 YAP1 SPTAN1 PLXNA1 WDR45B RPS27L CDV3 ARV1 EZH2 HMOX1 ZNF764 STK10 NTRK1 RRAGA BOD1 GRIP1 DAXX GSPT1 PRMT2IP LSM7 NFIX VPS37B CDHR2 BLM MITD1 SAXO4 USP22 DMBX1 MELTF NOL4L TRIM22 PLPP2 TPR ZNF114 IFT88 JUP TMEM70 SULF2 HACD3 RBM47 PGF ATG2A CEBPB DRAXIN BDH1 HRNR ACTC1 ACLY CORO2A TBCCD1 PDE1C ERBB2 STAG3 RNF40 RNF103-CHMP3 LRRC40 SQSTM1 KIAA1671 SLC25A44 ETFA DTNA PDCD2L MARCKS LZTS1 RNH1 FBXO3 MZT2B NAT14 TOR1AIP1 ID3 RPS28 ZNF202 UQCRFS1 DDX18 GJD3 WDR46 ATP1B3 ARPC2 RTL1 NME4 ANXA8L1 ADGRG6 SERPINH1 RRAGC CYP2F1 LSR EN1 TAGLN2 PTS SLC6A7 DPPA3 PSTPIP2 F2RL1 UMODL1 DDX39A IL6R C1orf226 MRTO4 CELSR3 KCTD9 SLC25A1 CFAP65 FBL CLPTM1L DDAH1 TUBB HSPH1 ID2 SERTAD3 CYP27B1 MRPS25 PNP KYAT1 MRPL33 S100A16 ZNF527 ZDHHC11B DISC1 MMS19 MMACHC NDUFB7 MAD1L1 PCNA NCOA4 MYH10 IPO7 CCNL2 RHOC FGF2 GPALPP1 LRRC17 EEF1E1 CMYA5 RPL36AL TRPM5 RAB5C USP43 OPN3 GLO1 ATF2 ALPL KLHDC7B BORCS8 TLE5 SKA2 TRPC7 SCAMP3 VPS13D SAMD14 MUC12 SLC2A3 C1QTNF1 ABCG2 TXN TINCR CUL3 TSR1 PET100 MLLT3 ZRANB2 SH3TC1 DUOX2 RAPGEF2 TEAD1 SCRIB MBNL2 CCDC90B ITGA6 SBNO1 CCNB2 ANLN EXOSC6 SSBP1 FAM161A PPP2R3C CHD7 SERPINB1 PRDX2 SELENOH PODXL SIRPD ZBTB20 ATP6V0A1 PRKAR2A CDH4 CEP290 KRT8 GPRC5B SPCS2 ATP1B1 NFYB ZSCAN25 TMF1 GTF2H2 ARMC5 ARMC9 RTKN2 MAN1C1 DOCK5 CDX2 NMI CTNNA1 H2AC11 ENDOG PRMT3 MAN2A1 IRS2 KCNJ3 VWDE SAMD8 ANP32E AKAP12 SALL4 KCNK9 MSH2 TOMM40 PPP1R9B BCL2 LPGAT1 ALPK3 ATP5MF RAD50 ATP5MG ZNF441 MAPKAP1 CSTF2T LRRK1 CUX1 TMED1 EXOSC4 CORO2B USP36 TNFSF13B CD63 MYLK2 VPS35 MAN1B1 ZNF607 TYW1 SET MYL12B NCLN KNOP1 CNP PRKCA SPATA21 APOA1 FAM169A RAB2A ESYT3 WSB1 NENF B3GNT2 GOLGA6L2 TMEM41A SLC35G1 TACC1 GRM7 MYBPHL CHRNA10 EPPK1 HHEX LRP2 GUCA1B MIER2 ADARB2 ATP8B4 ATXN2L ERVMER34-1 PLCB2 THBS2 DPP4 PARP14 SFT2D2 DHRS11 GJA5 ADAM33 ACP1 WDR18 DGKQ POMT1 MIMS2 EFHC1 SND1 PDE3A SLBP DLGAP3 ANXA8 FAM227A TBC1D2B HLA-F PHRF1 STK3 CENPE SLC5A9 ZNF276 NOB1 PEA15 SRSF1 ARPC5L PSMC1 PDE6A MROH9 FOXP1 RRP9 ZNF616 SUGP2 PLEKHF1 VDR KRT7 MYDGF SELENOI BSN GAR1 GMPS CDK14 KAT5 PNKP SLC1A5 LRRN1 ATP11B ADGRL1 SFT2D1 ZNF417 RRS1 B3GAT1 TOMM22 UTP11 PAM16 ABCF1 RAF1 RGL4 MT2A HEMK2 NOL7 IMPDH1 SEMA6D DSC2 FAM124A ABCB10 OTOGL RPL38 MEGF10 EEF1D GBA2 CMTM6 ATP6V0D1 TOR4A LGALS9 SERINC5 CHPT1 CA11 LMNA BASP1 AURKA SNX32 ZNF677 NAA16 CGNL1 CYB5R5 RAD23A PTBP1 S100A11 GRHPR ST8SIA5 ELOVL6 ABCC6 NDUFV1 LILRB1 TBC1D12 RND2 EPSTI1 PKD2 CLN5 ITPRIP IFNGR1 NAPA KCNQ4 SOAT1 MSX2 CLN8 ALOX15 NRAS ENTPD7 TSEN34 COTL1 MESD PCSK7 DLC1 SLC33A1 NOS1AP ANP32B HNRNPM FBXO41 GPI TMEM120A IFT38 ARFGEF2 CDH23 PFDN5 DDX10 LMAN2 ST13 ACAT2 NOC2L TARS1 NFE2L1 P4HB ONECUT3 RBFOX3 DR1 MMP14 TOP1 DDX46 LRRFIP1 DCHS2 SLC7A8 HIC2 ERICH1 ME2 GALM SMAGP AP5B1 MRPS9 ATRIP NEFL DLEC1 SENP2 EARS2 TUBGCP6 LETMD1 PRDX5 METAP1D RNF20 OXR1 TNXB CYRIB XRN1 CAPN13 EIF3H HLA-C ZFTRAF1 QTMAN SELENOP HMGXB4 METTL14 NPL GALNT10 SHMT1 STYX NDUFB3 ESYT2 CDC37L1 MYH14 RPL26 PTPRU SPRED1 S100P SLC7A5 ZFP90 APEH ZNF142 SRGAP2 TRAPPC12 MCM6 C5orf24 COL16A1 PCSK5 GRM6 KRT23 CCZ1B RXYLT1 TUBB4B TNNT2 ATF7IP2 TINAGL1 KCNK5 RNF125 RPS19 ALYREF HMGB2 LYRM1 UBE2J1 RSU1 CAMLG NOL6 BTBD1 NDUFA5 DDX24 WASHC5 MTHFD1L B4GALT1 ULK3 SLC7A2 CHD1L POM121C SLC23A2 NID1 CTSA PHF23 TCAF2 PTAFR CARHSP1 HMBOX1 SCAPER U2AF2 PRDM14 EFNA1 ZNF593 GLTP UBL5 FABP3 TENT4B LAP3 HAVCR1 TTN LIG3 PIGP SRPRA IGF2BP3 SERTAD2 PRDM16 OAZ2 EIF5AL1 ALDH1A1 VPS28 CD33 ACAA1 KARS1 ADPRHL1 IL12RB1 BIK CSTB PRICKLE1 ADAMTS19 SRRT ATAT1 PMEPA1 HECTD3 B3GNT7 NSUN4 CCR7 PROX1 MRPL45 CPT1C CARD10 FABP5 VPS4B MYBPC2 ZNF730 DNAH1 MGAT1 TMEM186 COL20A1 ZNF362 TIMCC HEMK1 GPS1 TCTN1 URM1 SEC14L6 MRPL24 SLC12A6 SRPK1 TAX1BP3 PYCR2 FUOM RAD9A PLEK2 PTTG1IP SLK LOC102724159 CCAR2 SLC28A3 RHOG GFRA2 NHSL1 SUB1 FHDC1 MTX2 CDKL3 CYB5B SEC61B HSD17B12 EIF2A PKP3 CTBP1 YPEL2 SIKE1 GCN1 EPHA10 CYP19A1 PLK5 MYO1G SNX5 HADH C1orf159 MEGF8 SEMA3D ZNF541 COL14A1 IMPDH2 GNPNAT1 OTOG KIF5C EIF4G2 RBM34 PRR5 KIF14 SAMD4A TMSB10 RUMY1 MME ASTE1 MUC2 PDCD11 CENPB PPDPF GNPTG ANKRD55 C1orf105 VWA7 LSM14B MUC15 SNRPA1 PPFIBP2 CELSR2 INCA1 ZNF154 RNF122 OSER1 GADD45A EIF4G1 S100A10 FBXO32 ADGRD1 C5orf15 UQCRC2 PPIC EVA1C HYOU1 TBC1D16 VAPA MEGF6 CALD1 ECHS1 COL6A1 NAPG DRC7 CLIC3 TUBA1B MYCT1 CTSB PAXX CACNA1A DNTTIP2 PTH1R C1orf122 MPZL1 LSM12 SPAG5 ADIPOR2 DSC3 PRIM1 EIF3I VWA5B1 SMARCB1 LCA5 STARD9 RPS15 CLDN18 CMTM4 SEC14L5 FOXH1 SCNN1D TCF4 PRMT6 CELF4 PLK2 FLT4 RNF187 SLC25A3 B3GNT5 BZW2 IDH3A PFAS MED24 NUP210 USP3 PEX16 PSMB7 SELENOT THAP7 ADAM17 HSPA8 CLDN4 PALD1 GUCY2D CA4 OSBP2 PHF2 VCP CRX CCNDBP1 NCBP1 BEND4 PTPRE TRAPPC9 ARAP3 PALM3 OXLD1 CYP2E1 RBX1 ZNF490 NANS RPL32 NUP155 TMEM33 MCF2L CDR2 FLNB SOCS3 SLC15A2 GNA12 GAK NUDT8 PHC2 SLCO1A2 GATA6 MICB SMC4 MZT2A RPL13 DRC1 PIK3CA CCBE1 DHRS7 ABCC2 LGALS3 SLCO1C1 USE1 ZNF652 NT5C3B UBE2L3 ATP5PF DLX4 CALB1 ADA ZBTB43 PDZD2 PEG10 GJA1 ZNF208 ADAR RIOK1 YTHDF3 DIABLO SH3BP2 PTDSS1 RASGEF1B PYCR1 IL6ST ELMOD1 FBXL6 BNC2 PPM1N NPR1 SLC61A1 RAD17 TBC1D10C NDUFA13 ATP6V1E1 EBNA1BP2 PRR14 HLA-DMA RAPGEF3 ABCB5 FXYD4 APOA2 YRDC EFR3B IARS1 PLCG2 PACC1 PSIP1 USP13 MED1 PTPN23 CCNA2 RNF157 TEC PLIN2 PRAMEF19 TOP1MT IARS2 GET4 NQO1 C1orf216 NRIP3 ARHGAP1 CHST13 SIPA1L1 PDIA6 PPIF DHCR7 DRG1 CALM3 HES1 UBAP2 ZNF688 KCNG3 PRSS8 FMN1 KCNH3 KCNK1 FBLN2 CDK18 TRPS1 FLVCR1 C4orf46 MIS12 BHLHE40 KIAA0825 PTPRM FLYWCH1 TTBK2 HOPX ANO6 ATP1A3 MED13L AP2A1 IL6 PSMD4 MRPS15 PES1 DIS3 ADSL CDC23 EIF3G NRG1 OSGEP OPLAH ZEB2 KIF21A FOLR1 TRIOBP THRAP3 AHNAK2 SNAPIN AIPL1 NUGGC ACO1 KCNB1 SDHB CLDN7 UBTD2 CDK20 INTS5 BAZ1A OS9 ZNF296 ZNF18 EPB41 ZNF793 MAGI1 GBE1 LLPH ZKSCAN4 PPIL1 TIMP2 SDK1 KIF1C BRAF RAB8A SMN2 GABARAP GRID2 ABLIM1 SGPL1 CAPN1 QTRT1 SVBP H2AZ2 LYN HDGF PMEL VPS13B MEIS3 VTI1B DHRS3 BCAS2 PSMC5 ALK ERRFI1 GATA3 C9orf78 ZBTB8B ANTXR1 DCTN1 TUSC2 MLH1 OGDH ELOA TOX4 MGAT4A ICMT DRC3 PLXNA4 MAMSTR RABL3 HOMER1 IQCN GPT2 TMEM229B CYC1 MRPS12 SMPD3 SF3B5 LRP5 ITSN1 TNFRSF8 THUMPD1 IQGAP1 ZNF160 FILIP1 NOP10 UTP23 HK2 ZBTB10 STARD4 RARS1 NDUFAF2 DAD1 STK36 TMEM14A TRIM33 APBA3 AMH LMOD2 TEK HJURP SLC38A12 CENPQ TOPORS ARHGEF4 PAK1IP1 BPIFA2 ALDOA CCDC28B DNMT1 GFUS SPG21 RBPMS2 CARMIL1 PNN GCSAM HIGD1A S1PR3 PPP1R15B PANO1 ARHGAP9 RSF1 IFITM10 PROSER1 TLL2 YARS1 UBE2D1 TCF7 HEXB CSTF3 TFAP2B ZNF148 CBX3 CCDC66 COX7B2 TOE1 GRAMD1B SOCS6 MBD4 ITGB7 VTA1 NLRC5 ECE1 GATD3 PDCD10 MASP1 S100A9 RSBN1 LIG4 APOBEC3F KMT2A MGA RAP1GAP2 CA2 GDI2 OGFOD1 ZCCHC7 PKD2L2 ARCN1 CCDC62 KIF5B TPD52L2 RCOR2 CHMP1A RNF138 TMBIM6 IL12RB2 PTTG1 CCDC17 FASN WLS CCER1 SZT2 TIMM44 SLC16A10 COMMD6 SPTB ELAC2 FMN2 KANSL1 TEPSIN OAZ1 LY6G6C GOLPH3 PRSS23 UCHL3 RIOK2 SPDYE5 PLOD3 NECTIN3 MMADHC ETV6 MTHFD2 RHOT2 NOP58 TAF1C GLRX5 ZBTB42 INO80B INTS10 RNF181 ZNF430 SLC25A39 ACOX2 MYB HSBP1 CYB5D1 ZNF211 USP53 TTC14 SACS FOXO1 FRAT2 CACNA2D2 AP2B1 FASTKD4 TANGO6 COPB1 CELF5 APOE MRGPRX1 IGF1R PHLDA2 GPATCH2 DOK3 DST PPM1B PITPNC1 ZNF460 TEF MCUR1 FKBP5 ACKR2 ZNF703 SLC6A6 CCNJL ESPN STX16 NUDCD3 UBFD1 EYA3 LRCH3 WDR81 SCN3A SGSM1 ROR1 HDHD3 ATP5MGL UTP6 B3GNT9 CD164 INTS9 NOP9 HMMR TIGAR ODAM SMAD4 PABPC1 EPN2 METTL26 ZBTB7C PEAK1 COPZ1 NOP2 CNTN4 SNRPD1 ZGRF1 MYH7B DSG1 BEGAIN MYO18B ENY2 B4GALNT3 SMC2 PSMA4 EIF5A PFDN6 WDR37 EPRS1 GALNT18 ALDH1L1 ASAH1 OSBPL5 IGHMBP2 GLB1 TWF2 MIIP MTFR1L TMEM243 CGB7 IL17REL HNRNPA1 CDC20 AGFG2 PIAS4 DDX1 NEURL1 SPTLC2 SCN4A FAM32A PPM1G ESR1 SLC29A2 RPL23 TRAPPC1 CYB561 LCLAT1 AGTRAP MUC16 WNT7A PLEKHA2 PARP16 CDK2AP1 GM2A GPBP1 CGB8 SINHCAF ZNF410 RNF182 GPER1 SSX2IP TRAIP SLC38A2 KRR1 CD300LF COL6A3 SLC5A6 ARPC3 DNASE2 BTBD10 JOSD1 RNF19A ZNF486 PADI4 POU5F1 SPCS1 TENM3 CCT2 OLAH ID1 C1orf174 ZNF638 PHETA1 ABCC10 HLA-A SRSF4 PWP2 MRPL51 EIF4H HHAT AFF4 MAP3K8 KIAA0232 CEACAM5 SPATC1L PACRGL NR2F6 GTF3C6 MVK ATP5F1D ZNF571 RAB3D ABCD3 DCLK1 TNFSF15 ARHGDIA EMC8 PLAA URI1 SH2D7 ZNF524 UBASH3B TRIB1 EMID1 CSTPP1 CHCHD1 BMP4 KCTD3 ACOT11 COL5A1 GNAI2 TRIM25 TNFRSF1A KIAA1143 PTPRN2 CCDC137 MFSD12 RNF10 COX6C RUSF1 MRPS2 VILL TRAP1 AP2S1 DCK RAD51D MVP TSPAN9 DPH3 HSPB8 LY6E FOLR3 RPS3A KPNB1 SZRD1 CS EXOC7 ZMYM2 ASAP3 TMEM68 COL2A1 SF3B1 PPP1R15A STK17A CYP2D6 HTATIP2 PSD2 TBX3 MYC ADAM11 GUCA1A BICRA NFXL1 C8orf82 IFT172 PRKAR1B HLA-B ANAPC15 SLC25A4 HACD1 CC2D1A TSKU MCUB DPH2 HES6 COA4 INTS2 PLXNA2 SORBS1 PCYT1A MTRFR IFRD1 CACNA1H MBOAT1 ASPHD2 NTNG1 NT5C EPHB2 LCOR PYY PTP4A2 MSH3 BCL2L12 CALN1 WDR3 CFAP251 MAPRE2 LTBP1 RPL8 DUSP6 DLG2 ATF1 RETREG3 PSD3 DIPK1B PLA2G4F ZNF718 RPS2 NHERF1 SERPINF2 FAM234A ANHX NADSYN1 COL11A2 TMPRSS9 KHDC1L ISOC1 TRMT10C PLAGL2 ECI1 CHORDC1 GRK5 SYTL1 TONSL TKT ZNF302 UTP20 CACNA1D FGF4 SPOCD1 USP6 PYGM CLTB CYCS TMED2 PGM3 HIF1A QSER1 LDHA ABCD4 PLEKHB2 HDLBP MYL11 ATP8B2 SYT5 DAG1 SLC30A9 ZCCHC8 TTYH3 TNFRSF10B POLR2J EML2 LBR YY1 PNO1 SCUBE2 ZCCHC24 EMC3 NUCLEOLIN TTC27 TMPPE FSCN2 CISD3 SMTN LTBP2 PPCDC SNX16 PID1 RHOBTB1 SLC25A12 ARL6IP1 SEMA3G FIP1L1 DNMT3A WNT11 TMEM50B CDKN1C PBX2 CCDC74A ANXA5 AMPH ACER3 REEP5 DPPA4 RBMS1 MYO15B SLC25A33 PDCD6 SMPDL3A GSK3B PTRH2 WIPF3 RPL26L1 PTCD3 SACK1C PCLAF SAMD11 CUL9 HSPA5 HTR2A CHRNB2 TIAM1 MAP4K5 SLC8A3 RNF166 IMPA2 MED8 BZW1 TRMT6 ACKR3 SRP72 ZNF562 CTSV ADAMTS2 TNFAIP1 DIP2C GRIK3 TMEM54 MYBL2 SLC22A8 LARS2 SYF2 MCAM CAPN5 SDC4 LAD1 TMEM62 FSD2 TG PTRHD1 TCN2 RIMS4 SNU13 ST3GAL1 DAB2 LMOD3 IFITM2 COA6 THOC5 TDG ATP1A2 FBXO46 NPC1 BAG2 HECTD4 NKPD1 ACTG1 ZNF557 DHTKD1 H1-2 H2AJ SHBG VASH2 PPP2R1A TUBB4A KLHL18 EIF2AK4 ATP5MC3 UFC1 MYORG DNAJC16 RIN2 IGFBPL1 P2RY2 NR3C2 UQCC1 SLA2 RALY SLC38A1 CDHR3 TAPBPL MAGOHB TSPOAP1 NCBP2AS2 TUBA1C CERS5 SEMA5A PACS2 CARS1 PEPD NDUFB4 LILRA1 ARF5 HEY2 PIK3AP1 MRPL36 SCD5 OGA CCDC150 LRPAP1 C2orf72 NAA40 TRIR WDFY4 AREL1 ELL MAK16 FRYL CDK5RAP3 RXRA FLOT2 ACO2 CASTOR1 GREM2 ZNF544 RTN4RL2 PCNX3 B4GALT6 IRX2 TES EIF3F SRF XAB2 KIRREL1 ESRRG DCTPP1 PVR NRP1 ATP5F1B ACTR3 SPHK1 DOCK3 ERG JADE2 PARK7 RAB5IF MIGA1 PRDM1 ANXA2 CASQ1 PIGZ NTAN1 EMC1 FOXR1 CBX6 DBI RWDD1 LRFN1 ANKRD37 SLC43A2 CDCA5 CDCA7L MYO7B CDKN1A ADRB1 CERS4 ADAM18 MORC2 UNC45B DCAF15 ADCY7 FERRY3 PPID HSPD1 CWC15 PDE4A TMCO5A MAPK8IP2 PLAUR NUP50 BCR EPS8L1 GTF2A2 USP15 CEBPD HMGN2 ETNK1 DEPTOR DDT CD55 ZNHIT2 MPC2 CHURC1 CTIF HFE PLCD1 INPP5D DIP2B RNF144A MYOM1 GAREM1 NSA2 CDH5 CHRNB4 LYPLA2 PSMA7 ARK2C SERP1 SCN8A CABP7 ZC3HAV1 ACP4 LUC7L2 KCNT1 CACNA1I TFRC BRME1 ISOC2 GRB2 NDUFC1 RPS6KL1 RSPO3 DSG2 ZNG1B PCED1B CIITA RAD23B HECA RPL35A MUC6 BLMH HEXIM1 DPF2
Column: supp_gr.276665.122_Supplemental_Table_S3.xls-DEG_overlap-Overlap_of_DEGs
Caption: Supplemental Material

Paper: PMC9528977 (part 2 of 3)
